Gene lists read by software from the paper's tables and supplementary files (Rummagene). Names were converted to human gene symbols, whatever the organism studied; row order is not kept.

Genes (7): C7 C6 C3 C5 C4A C9 C2
Column: pone.0240665.s001.xlsx-Planilha1-Unnamed_11
Caption: a single plant from each accession. Detailed data on the accessions are available in **S1 Table**  Genotypes used in this study.Detailed characteristics: SSR matches, usage, country of origin, species, group assignments according to the DAPC, and STRUCTURE first and second round, core collection composition, and genotyping results obtained with the 17 microsatellite markers.(XLSX)  Click here for additional data file

Paper: PMC7561202
